Paper: PMC10643307
Gene lists read by software from the paper's tables and supplementary files (Rummagene). Names were converted to human gene symbols, whatever the organism studied; row order is not kept.

Column: 210_2023_Article_2556.nxml--Mice_groups
Caption: G1G2G3G4G5G6
Genes (5): GPANK1 BAG6 PRB3 CLIC1 C6orf47
